Paper: PMC13799351
Source: Rummagene, which extracts columns of genes from supplementary tables. Genes are given as human symbols even where the study used another organism, and not in the table's order.

Column: v1.xml-Table_1-Gene
Genes (24): NXPH2, PDE4D, WLS, SERPINA1, RRP15, NRXN1, CDH7, MAGI2, NECAB2, RAD51B, CRAMP1, FUT8, FRMD4A, EPB41L4A, SLC47A2, NLRP1, RNF150, SRPK2, FNBP1L, DACH1, PRKCA, ZNF254, GLRA3, GUCY1A1
